Source: Rummagene, which extracts columns of genes from supplementary tables. Genes are given as human symbols even where the study used another organism, and not in the table's order.

Genes (7): RAPSN S100P HYAL2 SLC67A1 FUT7 MGRN1 RPTOR
Column: 404_2022_6482_MOESM1_ESM.docx-1-Unnamed_0
Caption: Supplementary file1 (DOCX 37 KB)

Paper: PMC9519681
